Paper: PMC12193035
Source: Rummagene, which extracts columns of genes from supplementary tables. Genes are given as human symbols even where the study used another organism, and not in the table's order.

Column: ijms-26-05661.nxml-Table_3-Unnamed_0; ijms-26-05661.nxml-Table_4-Stage_I_II; ijms-26-05661.nxml-Table_5-Stage_III_IV
Genes (5): MMP10 MMP26 MMP3 MMP7 MUC16

Column: ijms-26-05661.nxml-Table_6-Parameters; ijms-26-05661.nxml-Table_7-Stage_I_II
Genes (6): MMP10 MMP26 MMP3 MMP7 MUC16 WFDC2
